Paper: PMC5289425
Gene lists read by software from the paper's tables and supplementary files (Rummagene). Names were converted to human gene symbols, whatever the organism studied; row order is not kept.

Column: pcbi.1005280.s016.xlsx-high_responsive_drugs-symbol
Caption: molecular biomarkers belong to the cytochrome P450 family, transcription regulators, or they are transporters (**S3 Dataset**)  Molecular biomarkers.Individual molecular biomarkers identified for the high- and low-responsive drugs.(XLSX)  Click here for additional data file
Genes (51): ABCB11, ACSL1, ADH1A, ADH1C, ADH4, ADHFE1, AKR1D1, ALAS1, BORA, CCNA2, CCNB1, CCNE2, CYP1A1, CYP1A2, CYP2B6, CYP2C19, CYP2C8, CYP2C9, CYP2U1, CYP3A4, CYP3A43, CYP3A5, CYP3A7, CYP4A11, CYP4F12, CYP4X1, EGR1, EPHX2, FMO1, FOSL1, GAL3ST1, HMGCS2, IER3, KEAP1, MAP2K6, NR1I2, NR1I3, PCK1, PLK1, POR, PPARGC1A, PPM1J, SLC10A1, SLC27A1, SRD5A2, SULT1B1, SULT1E1, SULT2A1, TGFB3, UGT2B15, UGT2B17

Column: pcbi.1005280.s016.xlsx-low_responsive_drugs-symbol
Genes (12): BAX, CYP1A1, CYP3A4, CYP3A5, CYP3A7, CYP4A11, CYP4X1, HMGCS2, IGFBP1, IL1RN, MAP3K8, PCK1

Column: pcbi.1005280.s017.xlsx-Tabelle1-symbol
Caption: DDI between two drugs was assumed, if both drugs share at least one biomarker (**S4 Dataset**)  Drug-drug interactions.Drug-drug interactions predicted for the high-responsive drugs.(XLSX)  Click here for additional data file
Genes (13): AKR1D1, ALAS1, CYP1A1, CYP1A2, CYP2B6, CYP2C8, CYP3A4, CYP3A5, CYP3A7, CYP4X1, PLK1, PPARGC1A, SULT1E1

Column: pcbi.1005280.s008.docx-0-Metabolic_enzyme_Transporter
Caption: transport were integrated into the human PBPK models to represent the main ADME processes (**S4 Table**)  Active drug transport and metabolic processes.Metabolic and active drug transport processes either consist of the metabolic enzyme and the corresponding metabolite or of the transporter and the corresponding transporter type (efflux, influx). Kinetic parameters Km and vmax were used to characterize the kinetic behavior of active processes. A liver plasma clearance of 11.5 ml/min/kg was estimated for the clearance of 2-hydroxy-FT. For INH, NAT2 polymorphism was considered by estimating two different vmax values to best describe clinical data available for fast and slow metabolizer [66,67].(DOCX)  Click here for additional data file
Genes (18): ABCG2, CES2, CYP1A1, CYP1A2, CYP2B6, CYP2C19, CYP2C9, CYP2E1, CYP3A4, GSTA1, GSTT1, NAAA, NAT2, SLCO1B1, SULT1A1, UGT1A8, UGT1A9, XDH
